Paper: PMC3377331
Source: Rummagene, which extracts columns of genes from supplementary tables. Genes are given as human symbols even where the study used another organism, and not in the table's order.

Column: emmm0002-0315-SD1.pdf-1-Gene_symbol
Caption: derivative containing the woodchuck post-transcriptional regulatory element. BM-CD34+ cells from 22 thalassemia major patients (**Table 1**)
Genes (53): PHF8, PIGP, CHKA, NUMB, XRN2, VAT1, ARL6IP1, KANSL1, PPP1R13L, IFI35, RALGPS2, PKHD1L1, ERCC1, SMURF1, SLC44A1, GTPBP10, FBXL18, RPL27, BRD10, COQ5, YY1, TTC3, RUNDC1, ARHGEF6, GABPA, RND2, PTPRO, SMG1, NAIF1, RNF10, ENPEP, RPS15A, ANGPTL1, PPM1B, DOCK7, POP5, NDC1, STAT5B, ANKRD11, JAK2, POLR1G, HEATR4, ANTXR2, TAF4, PBX3, EBAG9, RTTN, FCHSD2, CD33, SPG7, TRRAP, NF1, SMARCC1

Column: emmm0002-0315-SD1.pdf-2-SCN3A
Caption: derivative containing the woodchuck post-transcriptional regulatory element. BM-CD34+ cells from 22 thalassemia major patients (**Table 1**)
Genes (53): ERGIC2, EVPL, CELF1, MICU2, CCN6, SFT2D3, PSMB1, MARCHF2, GBF1, HPD, RNF150, HYCC2, BRCA1, PTPRA, TRUB1, C2CD5, TRPC6, TBP, SLC4A10, UBLCP1, LAMA4, RECQL5, CEP350, SPSB2, FOXP1, LRRC23, CAMTA1, ARIH1, USP5, TUBE1, HNRNPM, MYLK, PSMD9, RRP15, RHAG, SAP30BP, ENO2, ACOX1, PDCD2, CDK3, TPI1, ZNF276, PTBP2, CANX, HACD2, MAML1, FANCA, AOAH, MEMO1, WDR33, FBXL5, COG5, ORC2

Column: emmm0002-0315-SD1.pdf-3-TBCC
Caption: derivative containing the woodchuck post-transcriptional regulatory element. BM-CD34+ cells from 22 thalassemia major patients (**Table 1**)
Genes (50): RASAL2, BOLA2, NOS1AP, DYNLL1, POLK, SCAF8, MLC1, TAF2, CNOT7, PTPN9, LMF2, GALK2, BSN, MOV10L1, SIPA1L3, TAF1B, CERT1, HOOK3, SRSF9, ARHGAP15, OR1C1, SETD5, GPATCH8, S100A10, ZMYM4, XPOT, TBK1, RNF123, VPS37A, STK4, RFX2, ANKRD11, KBTBD12, VTA1, LRRC36, FAH, SPATA46, GATAD2B, ITPRID2, CEP57L1, COQ5, UTP18, NCAPH2, ISCA1, EEA1, DPP10, OR14K1, APEH, MST1, SLC2A13

Column: emmm0002-0315-SD1.pdf-4-SCO2
Caption: derivative containing the woodchuck post-transcriptional regulatory element. BM-CD34+ cells from 22 thalassemia major patients (**Table 1**)
Genes (48): TUSC2, SP100, NDUFAF5, CLEC2D, RASSF1, MGA, VDAC1, GTF2I, NPRL2, HNRNPR, ZNF443, SLC17A8, PLEC, INTS7, ASRGL1, CYB561D2, HYAL1, PRKD3, LIN52, HMBOX1, AIMP2, ERCC8, PDGFD, HEATR5B, HYAL2, PRPF6, TXNDC16, ZMYM2, TMEM115, PCNX1, MTM1, PDGFC, ZNF33A, CACNA2D2, SCYL2, ESF1, HHAT, DDI1, C20orf204, EIF4G3, MIOX, ZMYND10, EIF2AK1, ADM2, GDPD1, PHF20, MYH10, CDC27

Column: emmm0002-0315-SD1.pdf-5-ME2
Caption: derivative containing the woodchuck post-transcriptional regulatory element. BM-CD34+ cells from 22 thalassemia major patients (**Table 1**)
Genes (54): TAOK1, SOX12, ACOT8, TALDO1, PRKAG1, TAB3, CD80, TUBA1C, ATP2C1, C20orf96, KANSL3, PI4KA, PASK, PACS1, OPCML, GSDMB, OOSP2, SKIC8, MPV17, STIM1, ANO7, ZSWIM1, TMEM248, PPP6R3, RNF213, ZBTB4, SPATA25, CTSA, ZSWIM3, FER1L5, CHST12, TAF4B, ADPRH, POLA2, ZCCHC3, RUNX1, ORMDL3, TNFSF13B, CCDC91, CEP120, POLR2A, NEURL2, DDN, TNFRSF10A, DNAJA4, CHD1, SLC30A3, TRIM54, FCHSD2, AP2B1, PPP1R7, KYAT3, PLA1A, UCN

Column: emmm0002-0315-SD1.pdf-6-BC048998
Caption: derivative containing the woodchuck post-transcriptional regulatory element. BM-CD34+ cells from 22 thalassemia major patients (**Table 1**)
Genes (47): CRBN, USP36, EDRF1, ABI1, HMGCL, HBS1L, BCL2L13, YY1AP1, DAP3, TRAPPC11, SCRN3, LRBA, PDSS1, OSBPL8, KANSL1, GPATCH8, HTT, RFX2, ZC3H6, YLPM1, RWDD4, GPR155, PAFAH1B1, CLEC5A, SREK1, FAM120AOS, GALE, FOXJ3, CCDC47, EPS8L2, LIN54, PITHD1, FAM120A, SLC6A6, TIMP2, LYPLA2, SUPT3H, BOLA2, GATD1, ERC1, EXOC2, BID, BABAM2, IKZF2, OR9A4, SMC5, UBXN7

Column: emmm0002-0315-SD1.pdf-7-NUP85
Caption: derivative containing the woodchuck post-transcriptional regulatory element. BM-CD34+ cells from 22 thalassemia major patients (**Table 1**)
Genes (48): ARHGDIA, PDCD10, RASSF9, OSBPL10, SCAI, NUP85, NAV1, PPP6R2, ADAR, TEKT1, CYTH1, NUP62, NBN, PCP4L1, SUMO2, RNF220, TSC22D1, ANAPC11, MAPK1, NDC1, SIGLEC11, SATB1, IREB2, SERPINI1, GGA3, FRY, SPDYC, ALYREF, SLC25A19, MPZ, SEC31A, EIF2AK3, PCYT2, MIF4GD, P4HB, SDHC, NPB, TTLL10, ATF5, IPO9, GNPTAB, BUB1, MRPS7, KNL1, OSGIN2, PAPOLA, NF1, NSRP1

Column: emmm0002-0315-SD1.pdf-8-CAPN1
Caption: derivative containing the woodchuck post-transcriptional regulatory element. BM-CD34+ cells from 22 thalassemia major patients (**Table 1**)
Genes (52): SLX4, NCBP3, SESN1, DECR2, RAB11FIP3, CBX4, NARS2, VPS16, SLC25A17, ZNF384, ITGAE, HUWE1, FGB, PDS5A, FGA, FRG1, PLRG1, IPMK, PTPRA, ACRBP, INPP5E, SYVN1, GALNT13, NCAM2, WAPL, COPS2, STX16, BBX, CAB39L, HNRNPR, LPAR5, SLC35B3, ING4, ARB2A, HGH1, ZNF616, UBA3, IMMP1L, TMF1, C6orf62, SEC16A, SPRY3, PIK3R4, ACTR2, PMP2, TAGAP, TRPM7, ORC5, GALK2, DNAJC24, PMPCA, ADAR

Column: emmm0002-0315-SD1.pdf-9-DNASE1
Caption: derivative containing the woodchuck post-transcriptional regulatory element. BM-CD34+ cells from 22 thalassemia major patients (**Table 1**)
Genes (56): ZNF714, DUS1L, ESYT2, GOLT1B, TMEM107, GPR137C, NUP93, ZNF776, ATRX, C21orf91, SRCAP, ZFY, RAC3, GJA8, AURKB, MITF, ZNF562, ZNF561, DCXR, ZBTB20, SEC24C, NBN, RECQL, ZNF671, GCN1, EIF4G3, BORCS6, ING3, ESCO1, PYROXD1, RPAP3, TMEM131, PDHX, CACHD1, FOXN2, NBR1, CPED1, JARID2, RASA3, GPHRB, RPLP0, GREB1L, FASN, NSD1, TRAP1, ZNF154, CTC1, NDUFS7, RFNG, CPM, WAPL, GPS1, STXBP4, TXNDC16, COMMD10, AGAP4

Column: emmm0002-0315-SD1.pdf-10-STRN
Caption: derivative containing the woodchuck post-transcriptional regulatory element. BM-CD34+ cells from 22 thalassemia major patients (**Table 1**)
Genes (32): ITPR2, ZNF280A, TAPBP, SYMPK, EMC1, DNAJC1, TNFRSF18, PFDN6, CAGE1, TNFRSF4, UPF3A, FOXA3, CRBN, ADAM10, GPATCH8, ATL1, RERE, AMMECR1, RGL2, ZNF280B, TRNT1, WDR46, UBXN7, RSPH6A, LRBA, SSR1, UBR4, ZBTB22, CDC16, DAXX, SDF4, SMCO2

Column: emmm0002-0315-SD1.pdf-11-Gene_symbol
Caption: derivative containing the woodchuck post-transcriptional regulatory element. BM-CD34+ cells from 22 thalassemia major patients (**Table 1**)
Genes (6): EIF4G3, CRBN, ADAR, GPATCH8, PTPRA, TAPBP

Column: emmm0002-0315-SD1.pdf-12-Gene_symbol
Caption: derivative containing the woodchuck post-transcriptional regulatory element. BM-CD34+ cells from 22 thalassemia major patients (**Table 1**)
Genes (11): DAG1, ABHD16A, GRID2, TNKS, GMCL1, MECP2, OBI1, INPP5E, UBR2, SEC16A, ILRUN
